Source: Rummagene, which extracts columns of genes from supplementary tables. Genes are given as human symbols even where the study used another organism, and not in the table's order.

Genes (43): AP1G1 ATP5F1B CCAR1 CCNB1IP1 CKAP5 EEF1B2 EEF2 EIF4A1 EIF4A2 EIF4G1 EIF4G2 GNL3 HSPA9 NOP56 NOP58 NUCLEOLIN PPAN PRPF39 PUM1 RABGGTB RACK1 RBMX RPL13 RPL13A RPL17 RPL21 RPL23A RPL3 RPL37 RPL4 RPL5 RPL7A RPS11 RPS12 RPS13 RPS20 RPS3 RPS8 SF3B3 SNRPB SNX5 TNPO2 UBAP2
Column: supp_gku664_nar-00760-y-2014-File009.xlsx-4cellLines-hostgene; supp_gku664_nar-00760-y-2014-File009.xlsx-LF_NOP58KD_RBFOX2KD-hostgene
Caption: SUPPLEMENTARY DATA

Paper: PMC4150776
